Paper: PMC10734870
Gene lists read by software from the paper's tables and supplementary files (Rummagene). Names were converted to human gene symbols, whatever the organism studied; row order is not kept.

Column: turkjmedsci-52-1-131.nxml--Gene
Caption: features of all the filtered variants, which are missense and novel, were summarized in **Table 1**  Minor allel frequency and classification of variants identified in patients with PCaAPCARATMBARD1BRCA1BRCA2BRIP1CDKN2ACHEK2EHBP1ELAC2EPHB2FANCAFGFR4ITGA6MSH6MUTYHPLXNB1POLEPMS2RAD51CRNASELTP53WT1
Genes (23): EPHB2, AR, CHEK2, BRIP1, FANCA, PMS2, WT1, ELAC2, POLE, CDKN2A, BRCA1, MSH6, BARD1, FGFR4, RAD51C, RNASEL, ATM, MUTYH, TP53, PLXNB1, BRCA2, EHBP1, APC
